Gene lists read by software from the paper's tables and supplementary files (Rummagene). Names were converted to human gene symbols, whatever the organism studied; row order is not kept.

Genes (236): ATAD3A POMT1 LPCAT4 VAV3 ATP6V0D1 ECE2 ATP5MC2 PSKH1 TP53I11 B4GALT7 QPCTL DHRS4 HOXD11 MRPS11 FASTKD1 NACA NDUFV3 UBA52 TMEM147 MYO1A SRPRB THOC6 PPDPF SMPD2 PIGT MST1R COQ5 MZT2B MINK1 ATP5F1A ARF5 RPL11 MDP1 RPS26 HINT1 COX5B GJB2 CKS1B TRAPPC6A ARHGDIA SERTAD3 PACSIN2 SLC25A11 YIF1A BEST2 AKAP1 SLC1A5 CEBPG BAK1 GABARAP SCNN1A MYL12B NDUFS3 HAUS8 UQCRH ZNF524 ATRAID CDC42BPG ARSD METTL17 GPX4 UQCR10 SFXN4 CRYM PAXX SOD1 COX5A ZBTB7C REX1BD PPARG IDH1 ZNF511 NACC1 TXN2 AKAP19 FARSA TTC39A NUDC LMNB2 CAPS LARS2 SENP3 RNF7 FAU OSGIN1 PLA2G4F RPS4X CCDC51 MCCC2 MRPL20 UBALD2 ABHD14A TLCD1 SERF2 FARSB PPFIA3 PAPSS2 MRPL17 GRPEL1 CHMP4A SNAPC2 SPR ID1 DNAJC4 SLC26A2 FAM120A TUBA1C NRN1L TMEM125 WIPI1 SDF2 CDK16 CBY1 RPL13A RABGGTA DAGLA SLC26A3 SQOR ATPAF2 ZNF69 ECHDC2 MRPS16 KLC4 IDH3A RPL26 ANO10 DAB2IP ACO2 PLXNB1 STYK1 MRPL16 NDUFB8 SLC6A9 MED9 S100A16 EXPH5 MBOAT7 LRPPRC MAP1LC3A PTDSS2 ESRP1 BAIAP2L2 UFC1 ZNF587 FABP1 PHETA1 SERPINB6 INPP5J FAM32A CLPP PMM1 FHDC1 MRPL35 SLC37A1 DAZAP1 RPS14 PSENEN LGALS3BP MRM3 ADH1C CLTB ZDHHC3 NDUFB9 BCKDK GPAA1 MRPL1 CLDN7 VSIG10 LSM3 NENF MUC4 S100A6 SELENOO ADCK2 PKP3 PNPLA2 TMC4 AIMP2 ARHGAP44 NUDT1 PDRG1 CENPW TP53I13 MANEAL RNF128 SLC6A8 TMEM222 GOLM1 UQCRC1 PWWP2B F11R C1QTNF12 GPATCH3 SLC39A4 RNASET2 SPRYD7 NDUFAF6 OS9 AMN CS PICK1 ITPK1 RPL7 P4HB GLOD5 SLC39A3 NUDT18 ERBB3 DISP2 ACSM3 ORMDL2 CHCHD3 PIN4 HSD11B2 SDHD PAK6 HDAC1 ZMYND19 INO80C CSTB DOK4 SULT1A2 SGTA DYNLT1 MICOS13 TSLIG3C SLC25A6 POLR2H RNPEP DNPEP POLR2J NUBP2 DUS2 MAP2K2 CLDN3 IMP4
Column: 41467_2021_24470_MOESM7_ESM.xlsx-C2-List_of_genes_in_cluster_2
Caption: Data 4

Genes (230): MSRB2 RPL35A GALM CRB3 SLC61A1 FAM171A1 FAM50A KCTD5 MRPS2 HOXB7 TESMIN SCNN1B TDP2 RPS6 COX6C POLR2G ATP5PB BCS1L REPIN1 TMBIM1 BTF3 FAH ARPC4 ZNF622 TNFRSF14 NIBAN2 DTX2 FAM177A1 ACADS COQ9 SIL1 GMNN TMPRSS4 MRPS33 MYO1C MANSC1 UBE2M SLC9A1 ACADVL CKMT1A MLEC ESRP2 ILKAP NDUFAF8 RPP21 CTTN PLCE1 SIGIRR APRT PSMB7 CSTPP1 UXT CIAO2B ALKBH2 ARHGEF5 LHPP ZBTB3 SLC52A2 HSD17B10 ACOX1 YIF1B THAP3 TFPT STOML2 TEDC1 IMPA2 GOT2 CCNJL PBDC1 S100A14 LTBR SH3BGRL2 EIPR1 CAPN5 BBLN AARSD1 CDX1 EEF2KMT TRIM15 HNF1A SPMIP4 SLC22A23 PCCB CWC15 FBXW9 NDUFB10 MGAT4B TREX1 TPI1 FHIT PLEKHG3 NHERF1 CRYL1 SUMF1 BAX EIF5A MVB12A USP43 CMTM4 SLC44A1 PRADC1 ARPC5L TOMM5 SCRIB MYB MRPL28 NOP53 CDK2AP2 RPL10 PRKAB1 RNASEH2C BOLA3 TRAPPC5 NPW CFL1 PKM SMIM19 RHOC FXYD3 ANKRD54 PXMP4 LSM2 AACS CGN NUDT14 NDUFC1 KCNQ1 AGMAT ATG101 H1-0 FKBPL RPS13 TGFA BACC1 CAMSAP3 TTLL12 TMEM139 COX6A1 TMEM179B CMAS DOC2A CSNK2B U2AF1 MAD2L1BP CDC37 TOMM40L OTOP2 TIMM8B DPP3 KRT19 GPX1 UBAC1 AIFM3 ACAA1 SLC20A2 SUGCT SLC50A1 NECAB3 PHB1 CYB561 GPR15LG LDHD SSNA1 MYL5 DNPH1 CIAO3 C8orf76 RPP25 RDH5 TMEM171 RPL32 TP53I3 PSMA4 TACO1 KIF1C MRPS34 LAD1 BABAM1 NHSL3 RAB11B SLC67A1 EIF3I NEURL1 TMEM126A RPS15A ALG14 MLST8 KLK15 SSH3 ALKBH6 ARV1 ARMC7 RCC1 NDUFS8 FKBP2 MRPL4 ATP5PO ABHD17A RPS6KA1 TOR1B ACAT1 HDDC3 GOT1 FANK1 SPPL2B PGAP3 SURF1 NOXA1 ZNHIT3 COX17 GSTK1 ATP5F1B NADK LRRC59 AK2 SPAG1 MZT2A MTX2 MRPS17 PTRHD1 AGPAT2 GPATCH4 MRPS21 COX16 KXD1 UNC13B DDA1 ECI1 PDLIM1 LENG1
Column: 41467_2021_24470_MOESM7_ESM.xlsx-C2-Unnamed_1
Caption: Data 4

Genes (230): CRAT C1orf226 MRPL44 EMC3 NUDT8 BLOC1S4 ARSA TIMM13 POLR2F BIK HMOX2 CORO1B PIGZ MRPS12 CNFN CDK10 SHROOM1 SCGB2A1 MRPS26 SDSL ABCC6 MRPS18A HMGCS2 HINT2 GSTP1 DBNDD2 ACSS2 MECR ACOT8 JUP NANS DCTN3 COX4I1 NMRAL1 PLAC8 OAZ1 STAP2 RPL36 MRPL36 HDGFL2 MAGIX CNNM4 PQBP1 CUEDC2 SNRPC ELP6 TMEM254 DUS1L PDXK COQ2 PIK3R2 AHCYL2 RPL5 PLGRKT UGDH RPL23A ELOF1 PSMG1 PRSS36 MIX23 PYCR3 TMEM208 RBKS GTF3C6 SMDT1 JOSD2 COX10 DNAJA3 RALY SNX7 IHH PCBD1 RHOV SCO1 CHP2 ATP6V0E1 IFRD2 AAMDC TMEM256 GFUS TMEM106C FAM89B NPFF SPECC1 CDPF1 TMED3 PHF7 MRPL40 RPP38 DSC2 SEC61G GRHPR ECH1 NDUFB3 PUDP GUK1 C19orf25 MACIR RPL39 GRAMD4 PGLS CNNM2 RPLP1 NPM3 MRPS18C POLR1H ADORA2B GAPDH HSPBP1 SNRPB SLC25A23 PAM16 CINP TMT1B ACAA2 MYO7B MARCKSL1 VPS28 GSTZ1 NGEF RAB40B TBCA CST3 NUDT6 IZUMO4 TLCD2 NDUFA6 RPS18 CLBA1 NDUFB1 PUSL1 INAVA HAUS7 SMPD1 TMEM9B INTS11 HK2 SNRPA1 KIF22 FOXD2 MYH14 MAVS CDH1 C1orf159 PLA2G15 RPL29 RAB19 CCDC124 AIFM1 TINAG ABCC3 B4GALT2 EEF1D SMIM20 SAMD1 ALYREF F12 DGAT1 UBXN6 EIF4E2 C19orf53 IGSF8 SELENOW OXLD1 ATP5MF SLC27A4 AKR7A2 SLC35H1 TMEM161A LAGE3 NAGPA WSCD1 SAT2 NELFE ROMO1 GMPPA SNRPD3 HOOK2 GNB2 PPP2R1A LFNG TIMM10 BCL7C WNK2 UBE2J2 GDPD2 SLC39A5 RPS16 MTG1 GDE1 MACROD1 PGAP4 ETHE1 VDAC2 LYSET GHITM B9D2 PSMC5 PSMD8 ZFAND2B DHRS11 GUSB SULT1A1 MLPH JTB SDHA TOM1 PPP1R14B TMEM129 XK NDUFS4 ESPN CCHCR1 MAPK13 GDPD3 SLC75A1 SRC RPS6KA6 CASP6 PFDN5 TIMM8A TMEM186 DYNC2I2 UQCC4 ECSIT TST ATP5MC1 SPINT1 URM1 TOMM40
Column: 41467_2021_24470_MOESM7_ESM.xlsx-C2-Unnamed_2
Caption: Data 4

Genes (232): NEDD8 LAMTOR4 YKT6 COMMD1 FAHD2A RCC1L DHRS4L2 RPL9 TEX264 ARHGEF16 MMP28 NIT1 TPGS1 TPMT GNE ETV2 POLR2I CD63 SNRPF SLC6A7 ATP5IF1 MRPS22 SCO2 TRIR GCDH RPS27 PGM1 PPIF AUP1 TJP3 TACC2 PSMB3 DAD1 GPT PMF1 LAMTOR5 UBXN1 FAM3D R3HCC1 CCNI2 DCTN2 ZNF579 LAMA1 CLYBL PRR13 AIFM2 PRSS8 AKR7A3 HMGB3 TOR4A KRT8 HEBP2 ATP5F1D BCAP31 COXFA4L3 CPNE2 GCAT TBC1D10A ITPA UQCRB TUBB4B PEMT SKIC8 MRPL43 PEX39 ADGRG1 LPAR5 DNAJC11 ABHD11 COX7B STPG1 ATG4B SLC25A3 MESP1 MRPL2 IDH3B CAPN1 RER1 TRMT61A FBLIM1 C11orf68 PSMB1 RFXANK DOK1 CIAPIN1 MLYCD CHMP2A HHLA2 PHPT1 SNRPD1 ZFTRAF1 C19orf73 RRP9 USF2 IVD TMEM60 PRR15L TMED1 DDX28 MRPL14 KRTCAP3 TRAP1 PGAP2 MANBAL TSPO RPS15 RPL19 EDF1 TMEM258 USE1 SCAMP4 PPCDC FDXR RETSAT ATG4D PPP1R37 NDUFA2 EXOSC4 MYG1 LEFTY1 STK38 CDH17 SLC25A1 TRIM11 PGAP6 BCAR3 HSD17B1 BSPRY TPSG1 BORCS6 PRRG2 MPC2 DHDDS TUBGCP2 PPIH UQCC2 ANKHD1-EIF4EBP3 PLEKHG6 TOR2A CALML4 ZMAT5 FHIP1B PIP4K2C FLNB ANKS4B MDH1 BORCS8 MRPL11 IP6K2 C9orf152 PPM1G CRACR2B PHF23 OGFOD3 VTI1B MRPL24 GAREM2 NADSYN1 ZNF580 EBPL CDK20 PDZD11 TBL3 TRADD EMC9 POLDIP2 TMEM177 PCCA MRPL38 SLC29A2 NSUN5 ZNRF1 NRARP SDHB THYN1 SLC35A4 MRPS18B C14orf119 BCL2L15 NUDT2 ANXA11 MARVELD3 ATP6V1F NCLN GPD1L MIB2 ADCK5 EBP SDC4 C12orf57 ACP2 C3orf52 NET1 TMEM250 TIMM9 HDDC2 GIPC1 PSMB4 CEACAM6 KLK3 COA3 DMTN CENPM PSMA2 SPACA4 POLD2 HNRNPAB CDX2 RPS2 HDGF EMC10 PDCD2L RPL41 BZW2 KLHDC3 LRR1 MCAT MRPL27 PPA2 SHARPIN RPL8 PREP CKLF SMPD3 ACOT11 RAB32 KRT10 CDKN2B SLC25A13 RPL28 PPIP5K1 MVP
Column: 41467_2021_24470_MOESM7_ESM.xlsx-C2-Unnamed_3
Caption: Data 4

Genes (232): ARL6IP4 TMEM134 SNRPG EPN1 NPDC1 SWSAP1 METRN B4GALT4 GEMIN7 DYNLL1 MRPL52 C1orf53 RPS29 VILL AP1M2 ST6GALNAC1 CPT1A ZC2HC1C E4F1 TMEM219 HAGH RRP36 ERG28 PSMA5 TMEM11 BLOC1S1 STX4 DHRS1 DNM2 SARS2 SRI SDF4 RHBDL1 ARAF CTSD GGCT RNF126 P2RX4 SLC27A2 DAO RPL23 GET3 ZNF774 LRATD1 HSCB ALS2CL BPNT1 PLA2G10 ADAP1 AKT1S1 TIMM44 ERGIC3 PGAM5 WNK4 GSTO1 VAMP8 OCEL1 ELF3 OST4 PLCD3 TMEM82 SPATA20 MRPL54 TMEM59 PMVK ELOVL6 PIGQ ARMC6 MAP2K6 NDUFB2 GSTO2 NDUFAF3 RMDN2 RFNG CLSTN1 SEC13 CWH43 ATP6V0C TOMM22 RTKN ZBTB7A IKBKG HES2 NDUFB6 PFDN4 SFT2D1 MAF1 AKAP7 ALDH7A1 TLN2 TMEM42 SNORC SH3BP1 GRN C6orf136 GRTP1 KCTD17 THAP7 PEX11A ABHD14B ITPKA AGXT TADA3 WRAP53 NAA10 MED27 CDK5 HMGN2 UQCRQ SNRPE MRPL47 PRXL2A TMPRSS2 EPS8L3 PSMC3 NHEJ1 TMEM72 SNRNP35 WDR25 DHRSX MUC1 PNPLA4 HSDL2 CDS1 MFSD6L RPL37 TALDO1 TMEM160 DBI LANCL3 CNKSR1 SHD CLDN4 TSPAN6 CORO7 ITM2C B3GNT3 GADD45GIP1 SDCBP2 GALE SIVA1 ATOX1 AP2S1 TNNI1 METTL26 SEC61B PPP1R1B PDXDC1 FAM24B RPL18A PDSS1 SLC17A5 NEU4 ECHS1 RPL26L1 PLEKHA6 ZNF775 SDHAF1 TSSC4 CHCHD4 ANKRD40CL YIPF1 BANF1 IFI35 EEF1B2 GDPGP1 RASAL1 COMTD1 GPR39 COPRS SLPI SSBP1 WDR46 WDR18 RPS5 PANK1 FKBP8 LENG9 TSLIG1 ENDOD1 ACOT13 SERPINA6 SELENBP1 ACTR3C GALNT12 SLC22A5 SLC35C1 MRPL15 ALDOA SNRPD2 DDRGK1 STUB1 RPL36AL NDUFV1 RPS23 COMMD6 TSPAN17 CAPNS1 BRME1 IGFBP2 BCAS1 TIMM17B DYRK4 RNPEPL1 ADCK1 BIN3 CCM2 FAAH GTPBP6 FASTKD4 EEF1G LETM1 GMDS ECI2 PAFAH2 GYG2 MVD PSMD13 PIH1D1 LSM4 METTL2A EFNA4 MIEN1 LIMK2 PSMB5 GPS2 GSDMD AAMP ZNF653 DDR1 CNPPD1 RABAC1
Column: 41467_2021_24470_MOESM7_ESM.xlsx-C2-Unnamed_4
Caption: Data 4

Genes (233): OTUB1 CD24 VPS25 DECR1 TSFM MRPL41 PRELID1 DGKQ KLHDC9 EIF3B SMARCB1 CANT1 SPINT2 UQCRFS1 LDLRAP1 FLYWCH2 RPS6KB2 SELENOS DCXR SPHK2 MDH2 COA6 PEDS1 CLIC1 AP1S1 PFDN2 HPDL ERP29 RPSA CYCS PTGES2 PDCD5 LGALS4 NAA38 JAGN1 DGCR2 EBNA1BP2 PDXP MTARC1 COXFA4 RPL35 TXN RPS3 FITM1 GGH AFG3L2 ANAPC15 LLGL2 ATP13A4 TMEM115 TUSC2 PEX26 GPR137 BIN1 DTYMK MRPS24 TXNRD2 PRR5L SLC44A3 EMC6 MRPL51 KDELR2 SH3RF1 SLC25A38 PSMG3 CA4 NME3 FGFR3 GCHFR JMJD8 CDCP1 NT5C CENPV PROM2 PDSS2 FTL MRPS25 HOXD10 SLC25A39 SMCO4 CKB CCDC85C VDAC1 B3GALT4 COPG1 MRPL23 SNRPA FBXL6 RPL27A ATP5PF BOLA1 PIN1 PMM2 TMEM61 UCHL3 C1orf210 RBX1 TMEM223 SLC52A3 IGSF9 CIB1 MGST1 TMEM9 LRPAP1 HCCS TMEM52 SFXN5 CES2 GATD3 RBM47 GPKOW TMEM184A COPS9 CYP4F12 ZNF446 UGP2 TSPAN1 BLVRB ATAD3B CDC34 GLTP CRYGS ADGRA3 RPL3 CA12 TOMM6 EVPL TMEM14B NHERF4 STK39 OCLN SVBP CD2BP2 UROD IL17RE ZBTB48 TSKU MTMR11 TXNDC17 ANAPC11 MUC20 MXD3 TIMM23 SAC3D1 ST14 SLC35D2 TSPAN3 PHGR1 PDK2 CCDC22 ISOC2 CDK5RAP3 RPL38 MPI SATB2 TMEM164 DOLPP1 KRTCAP2 MPST TTLL6 COX7C DGUOK CFAP68 TMEM187 ARL2 NDUFB11 MTCH2 ANKS3 TNK1 TMEM236 DDT NSMCE1 PRSS12 SF3A2 SLC26A6 RANBP1 NOP10 NTPCR RTN4R PRXL2B TFCP2L1 ENO1 RILP C1orf122 GRM8 IMPDH2 ACOT2 RPL17 ETFB MTLN MMACHC DEFB1 DNAJC22 GATA6 CMC2 FUT3 SRA1 NDRG2 RPL22 ZSWIM7 PLCD1 CCDC167 ZNF57 BLCAP SLC39A8 STXBP2 CHCHD5 HEXIM2 NAXE EFNA3 MRPS9 THEM6 CLCN2 MKRN1 CCNQ MRPS5 ANG ZBTB7B COX7A2 TMX2 RCCD1 HMG20B STRADB POP4 THOP1 PTGDR SWI5 PTRH1 GPA33 AKR1A1 PADI2 SDHAF2 CCRL2
Column: 41467_2021_24470_MOESM7_ESM.xlsx-C2-Unnamed_5
Caption: Data 4

Genes (229): RXFP4 COMMD3 PRDX5 TSTD1 RPS10 BEST4 RORC NDUFV2 TCEA3 PTPRH SDC1 MRPS35 PPP1R7 MSRA NAPRT TTC22 PMPCA DQX1 CARS2 ILDR1 SCRN2 MRPL57 MIPEP ABHD12 IFT43 ABR LAMTOR2 ELMO3 TRPT1 MTIF2 TMUB1 NAT2 PPARGC1A POLR3K SFN FRMD1 TM7SF2 SH3GLB2 CTSZ CZIB SNRNP25 PNKD ABCB8 GFOD2 TMEM205 MCU NDUFA1 BTNL3 RPP25L RIDA COX6B2 TOP6BL CEP70 PC LIN37 HECTD3 OVOL1 NOP16 SLC9A2 BNIP1 MALSU1 TMEM45B MRPS15 MRPL21 NDUFAF2 MEA1 INAFM1 ATP5F1E RPUSD1 COQ4 MRPL55 MGST3 KDELR1 CCDC137 DHX32 TLDC2 EPS8L1 IL18 FOXRED1 RHBDD3 SLC25A5 NDUFAB1 ANKRD9 BCAT2 TMEM102 STARD10 IMMT VASP C15orf61 CHMP4B MALL KLK1 LAMTOR1 ZNHIT2 YDJC RAB25 CYB561D2 SNF8 MEP1A DLG3 INF2 TRAPPC14 FGFBP1 HIBCH MOSPD3 PARM1 SIAE GPS1 RPLP2 METTL1 TMEM101 GATB ZNF408 RPL18 YJEFN3 HMBS TMED9 RAB40C PRSS3 CBLC NUTF2 PFKL COMMD9 COQ3 NUDT22 HDHD3 SPAG7 MTRES1 MPG FBXW5 CAPN15 PMEL ACTG1 SLC39A2 TRUB2 TRAPPC2L UBL7 PES1 SLIRP ATP1A1 MISP IGBP1 CHCHD10 ARHGEF10L ARHGAP27 TRAF2 FAAP20 PARK7 GSR COL17A1 TMA7 UBE2L3 PRDX1 CFAP410 FAM174C SF3B6 FZD5 ADAT3 PSMD3 NTMT1 LMAN2 COX6B1 RASSF7 ACTL10 ABLIM2 MRPL33 PPP1R36 GUCA2B YIPF3 SPSB3 ARL16 LAMB3 FBXW4 GLB1L2 FRAT2 CDC42EP5 COBL ELOB ANTKMT PEBP1 ZDHHC12 PSMD4 RAB17 DMAC1 PPP2R3A CEMP1 PAQR8 NSDHL CYBA MMAB RHBDL2 IL20RA ZNF414 RPL14 CACFD1 ETFA MORN2 FDPS TXNL4A CA2 ZNF768 MRPL58 PRKCZ FTH1 R3HDM4 ERLN SLC35B3 GFPT1 RPL24 ZNF219 FAM234A DRC12 EML2 BPHL IMMP1L CHKB SLC44A4 MCRIP2 POP7 ERAL1 TPRN GPR35 BAIAP2L1 HADHA PEX16 LRFN4 ZBTB42 COMMD4 MCTP2
Column: 41467_2021_24470_MOESM7_ESM.xlsx-C2-Unnamed_6
Caption: Data 4

Genes (236): UQCR11 IMP3 UBL4A FBXL15 MGLL SEMA4G NDUFA11 WDR83OS SURF6 COA8 ALG1 HIGD2A CISD1 ALDH18A1 GATD1 CES3 TIMM17A TMEM120A FDFT1 PRDX6 PPP1R26 NDUFS5 TMEM98 MRTO4 PDHA1 NFKBIL1 BRICD5 RTN4IP1 TMEM37 FA2H EIF6 FOXH1 FKBP1B SH3BGRL3 PYGB ARFIP2 PLPP2 FKBP3 CMBL NEO1 AGFG2 RAB1B CEBPA RDH13 NXPE1 PPP4C B3GAT3 ZNRD2 RIPK3 MAPK3 RP9 DDOST MYDGF CMC1 BCAR1 KEAP1 DHRS9 SLC33A2 TMEM253 ISCA2 TRPM4 PCGF1 BAD RPS19BP1 C11orf24 RBM42 PSME2 PADI1 ARL14 UQCC3 GPI EPB41L4B NDUFA7 CUTA BRI3 MRPS7 JPT1 ZNF593 LSM10 ALG3 RPLP0 RPL7A MED11 IRF6 SUCLG1 RPL37A SLC16A5 DCTPP1 HSBP1L1 TIMM29 ERBB2 CHCHD6 GON7 APOO ZFPL1 TMEM63C ZNF205 PCK2 BRMS1 YIPF2 TRAPPC4 DDX49 CPTP REEP4 ETFDH SLC66A2 TOMM7 PPCS GAR1 MBD3 LRRC19 PPP1R16A ATP5PD CLN6 P2RY2 NOL12 SLC2A8 MRPS28 GBA2 IL1R2 GGT6 RNF208 KIAA2013 CCDC12 DNAJC30 SLC39A11 MRPL37 MGST2 SAMD13 GLRX5 PPP1R35 NDUFS7 SCAMP3 ENPP3 HMGCL GPRC5C ACOT7 EXOSC5 CNPY3 DOHH CD151 CAPN8 GP9 DHCR24 GARIN5A CHID1 CHCHD1 INO80E SIRT7 LRRC75A CKMT1B TMEM63B ALKBH7 ATP5MJ RPS28 PSMD9 EIF3K EIF4EBP3 IDH3G DPH7 PTPMT1 EXOSC7 GAK RANGRF ATP5F1C COPE ARPC3 SEMA6A NEDD4L LRRC45 EMG1 ALDH2 CYSTM1 MPDU1 OCIAD2 MRPL46 DHRS7B RPL6 PPP1CA MESP2 HPS6 ZDHHC16 FAM162A DEGS2 CCDC61 IGFL2 TRAPPC1 PGCKA1 ERI3 RTCB CPT2 ASL YBEY BAG1 TBCB CMC4 COX14 WWC1 NDUFB4 RPS19 PFDN6 SGF29 DHRS7 MRPL13 ACSF2 FARS2 PUF60 SMPDL3B FASTK CHCHD2 CTDNEP1 GAL3ST1 ADPRHL1 MRM1 CD9 ARHGEF35 MRPS6 SLC25A10 ADRM1 GET4 WDR83 CACNB3 NAA60 SLX9 TBC1D7 RPUSD2 MGMT IGF2BP2 ZNF688 AKR7L MS4A12 THAP4 RAD23A VEGFB MUC13 RPL34
Column: 41467_2021_24470_MOESM7_ESM.xlsx-C2-Unnamed_7
Caption: Data 4

Genes (235): DLD TMEM203 NOC4L MED16 TWF2 LSM7 ISY1 SDHC SSR2 TMEM53 HRCT1 FAHD1 MLX VSIG2 FN3K PTPRF UGT2B10 MSRB1 SH2D3A MIIP LCMT1 MAOA CCS ASPSCR1 KIF9 ESRRA STK16 PEX7 POMP ITGB4 C16orf95 TIGD5 NUDT5 AGR3 POLR2L MAN1B1 SYCE1L NDUFA3 HDHD5 MAZ TPRG1L SERINC2 LSM5 DERA FH GNPTG OVOL2 SH2D4A DPCD ENTPD6 BCKDHA NAPA FUCA1 MRPL48 NME1 RPS9 SLC8B1 UBL5 GFER RBIS RPS27L PCYT2 S100A10 DPM3 RPL27 TMSB10 ATP10B PSMB10 ATIC ALAS1 RPS25 CRIPTO BUD31 TBC1D2 FKBP4 USH1C C1orf50 D2HGDH RPL31 BTBD6 VCF2 FADD TUFM PGP PNPO OGFOD2 SF3B5 HADH LRRC1 NICOL1 RPS12 AKAP8L DNAJB2 GSS ACSF3 SEPHS2 TTC38 MRPL22 PXMP2 TNNC2 MUC5B ZDHHC13 ZNF575 CARD19 HSD17B8 LGALS3 TAF10 BICDL2 POLD4 SCAND1 RPL30 IFT27 TRAF3IP2 DPM2 PITPNM3 MTFP1 RAVER2 RNF181 IFI27L1 EPHX2 NUDT16L1 ZNF428 MYO1D B3GALT6 RPL36A PTRH2 PKIB CC2D1A ENKD1 RUVBL2 NDUFA9 PRSS16 RABL6 BDH1 CEACAM5 STEAP3 PARS2 PET100 ARFRP1 B3GNT8 TRABD2A ATP5MG TRAPPC3 ZDHHC23 CHLSN MVK PPIB MRPL34 DRAP1 MMP24 ARHGAP39 PYCARD SGK2 TRIM10 PIGU NTHL1 MEST SLC39A7 SCAMP2 SACK1H C1QBP PHYH PAK4 CNPY2 DMAP1 MBLAC1 TMEM141 ADCY6 STAC3 CDHR5 CYC1 ENDOG KDF1 CRIP1 VIPR1 TLE5 FCSK DNTTIP1 RPS20 LIN7B ABHD17C EFNB1 ZNF784 COASY GOLPH3L RNF186 ZG16 VIL1 SPRYD4 OSBPL7 HMGA2 NDUFS2 POLR1C NOX1 SSBP4 ZNF552 AURKAIP1 NDUFC2 NAGLU CLTA DUSP23 LIAT1 NDUFA8 H2AJ PRDX2 CHMP1A CHMP6 OAF LGALS9 CHAD COX8A POP5 PAQR5 RAPGEFL1 SLC25A4 SACK1F NME2 EDN3 MTIF3 PCDH1 U2AF1L4 NDUFA12 HR MED18 PEX11G TIMM50 POLR2E ATOSB HCFC1R1 PDE6A NOXO1 B3GALT1 CTSA ARRDC1 NMNAT1
Column: 41467_2021_24470_MOESM7_ESM.xlsx-C2-Unnamed_8
Caption: Data 4

Genes (229): OXSM CTU2 SYNGR2 MKKS NOPCHAP1 FIBP SMIM7 PHKG2 KIF13B CISH NLN TECR ACSL5 MED19 EPN3 PSMB6 C2orf72 PODXL2 ENTREP2 B4GALNT3 TSR3 MIEF2 PHB2 KGD4 UQCC5 RTRAF APEH MRPL53 AXIN1 SGSM3 ZNF581 NR2F6 CYP2J2 SH3RF2 DECR2 ELOVL1 SUOX MUC12 CISD3 MRPL12 MIGA2 ZNF668 NELFB MOB2 RPS3A EFNA2 FBL FIS1 SSU72 ACVR1B NUDT15 APOBR ID3 WDR13 RABEP2 SPSB2 HTATIP2 STX8 SCAP ALDH3A1 DHRS3 TIMCC EXOSC1 NDUFA13 ATP23 ALG5 DPF3 RNF25 GNG5 RPL10A LSR NDUFB7 FBXL8 MMP15 ACY1 SERGEF C6orf132 SFTPA2 PTK6 PPP1R14D LONP1 SELENOH CFDP1 PRELID2 RPL13 RPS21 QTRT1 GGACT TTPA NR2C2AP RUSC1 SEMA4B TMEM54 RPL12 SLC4A4 HEPH ATP5MK SURF2 SMUG1 GBA1 SLC35A1 ADISSP SLC51B DTNBP1 RPA3 ATP5ME RPS8 SUCLG2 VEPH1 UNC93B1 CEP170B ZBTB45 RPUSD3 MAGOH RPS27A PPIA LAMC2 SARNP DNAI4 ZNF787 SACK1E CAMK2N1 MPND FAM3A SLC35F2 HDAC11 NXPE4 OPLAH PRR5 PAFAH1B3 SLC16A9 ATP5MC3 SIRAL1 NHP2 CCDC107 HRAS CDC42EP1 RAC3 ENTPD2 RPS7 ITGA3 CA7 SMAGP TYSND1 DNAL4 TUBAL3 POLE4 TMEM44 SAMM50 ARPC1A RACK1 SPA17 MYL6 ERLIN1 ACOT4 MTX1 DGCR6L LGALS9B TARBP2 PPP1R14C TSPAN15 C1orf35 COA4 SDR42E1 ASB13 LPIN3 PSMC1 SIRT6 DYNLRB1 FDX2 EPS8L2 LYPLA2 RIMKLA ZNF358 RPS11 MPC1 SPIN2B NDUFA10 GLRX2 EIF3F CCDC159 FCGRT CDC26 PRKCSH CCDC24 ATP6V0B SLC37A4 MICOS10 STYXL1 PLEKHJ1 BSG AHSA1 RCE1 EIF4EBP1 UQCRC2 G6PC3 EPHA10 CAPG SPIRE2 HIGD1A LPCAT3 PSMA7 HACL2 NOSIP DHRS13 NDUFAF4 PRR15 ALKBH3 C8orf82 PINK1 TMC7 PLP2 ZNF444 PYM1 MAMDC4 LIPH EIF3G CLN3 PFN1 ZNHIT1 RNLS GPRIN2 TNFSF13 NDUFS6 AVPI1 PSMA6 RPS24 PSME1 BUD23
Column: 41467_2021_24470_MOESM7_ESM.xlsx-C2-Unnamed_9
Caption: Data 4

Genes (107): RRM2B SLC25A24 ZBTB44 ALKBH8 CCSER2 CDKL5 NBPF1 DDX60L LMBRD2 HIPK3 PPP4R2 LEMD3 IGF2R ZNF224 KLHL8 OPA1 SUZ12 RPS6KC1 MEF2A TSSK4 TCF12 DMXL2 RBAK EPC1 KIF27 ELK3 ARRDC3 SLC30A4 RFFL MAP4K3 NCOR1 APAF1 GCC2 ZNF717 BLTP3B ARHGAP21 LRRC40 APPL1 BDP1 FAM199X MIGA1 TMED8 ENTPD4 ARL13B KSR1 HBP1 SENP6 SYNJ1 CACNA2D1 ZZZ3 SOAT1 VPS13A MICU3 POLK PDP1 KMT2E SLC39A10 ZNF281 CREB1 CSNK1A1 ADAM10 PDPR EXOC8 PCMTD1 DPP8 CREBBP HELB ZNF236 GOLPH3 AKAP11 TUT4 EVI5 PRRC2C SCYL2 PCNX2 ZNF430 SERINC3 ERBIN PHF3 ZNF92 KBTBD7 STAG1 DLG1 HLTF ABRAXAS1 SAV1 C5orf24 IFT81 ABHD18 SPIN4 SLC5A3 PPP2R5E VWA8 TNPO1 CDKN2AIP HACE1 ZKSCAN1 ZRANB3 METTL14 EPB41L5 TLR3 MAN1A2 ZBED6 DDX60 RANBP6 NUP155 LRRC58
Column: 41467_2021_24470_MOESM7_ESM.xlsx-C3-List_of_genes_in_cluster_3
Caption: Data 4

Genes (106): SLC25A36 EPB41L2 ZNF770 UBXN4 YTHDC2 TOPBP1 POMK MSI2 DAAM1 SLX4IP CRK ZNF217 ACBD3 PCDHB11 LPCAT2 ZYG11B DDHD2 DDX21 AGTPBP1 NBN INO80D HEATR5B BROX CARNMT1 DENND4C GALNT4 PLEKHG1 SPOPL KDM7A PRKAR2A FOXN2 SNX13 GOLIM4 MBLAC2 FUBP3 BRWD3 COG6 FRRS1 PAPOLG PCDHGB6 MRE11 REL DIP2B CDC14B PGM2 ACTR2 USP38 YES1 HECTD2 ZBTB26 CYB5R5 TTBK2 GOLGA4 TNIK IQGAP1 FAM168A PCDHGB4 ATG2B WASHC4 PPIP5K2 BAZ2B TRDMT1 PTPRG BLZF1 NHLRC2 BBS10 ZFX CDC14A ZNF41 SATB1 UBN2 ZFR FBXO21 ZNF800 FBXL3 FRMD3 TMX3 IGSF9B VPS36 ZNF426 ZNF608 AGO3 MYO9A MGAT5 CPEB3 DST ZBTB37 CNOT9 ZNF148 ZNF134 CPNE8 KAT6A ZNF776 CTDSPL2 STARD4 EXOC5 DCBLD1 ASCC3 U2SURP NUP153 CENPC PAQR3 SP4 RBM43 CARF MANEA
Column: 41467_2021_24470_MOESM7_ESM.xlsx-C3-Unnamed_1
Caption: Data 4

Genes (108): GNG12 SNX16 NAA16 KDM6A EDIL3 IGF1R ZMIZ1 TMF1 XRN1 MIB1 ARAP2 MAP4K5 ERO1A CPEB4 SMCHD1 ERCC6L2 ROCK1 HIF1A ALMS1 CEP290 CPEB2 ARL6 DDI2 ATRX GLS JADE3 CCP110 ZBED3 ZMYM1 MPZL3 SMAD5 MFAP3 ZKSCAN8 COG5 SLC10A7 EMSY EGFR TRRAP TRIM44 ZNF121 EXOC6B HPS5 USP9X SLC30A7 ZNF366 CILK1 ZNF680 L3MBTL3 SUCO RAP2C UGCG SBF2 SLK RASA1 DIPK2A ADAM9 ZBTB34 RBL2 TAF4B ARHGAP12 CHD7 DENND6A ARHGEF12 SKIC3 CBL VPS13C ZNF141 TWF1 BMPR2 HMGXB4 TPR MGA SYNE2 NBPF9 FAM135A FYTTD1 SCAF8 RBM27 ROCK2 SPICE1 FZD6 NUP160 TBC1D8B ALG10B SYNE3 KLHL3 HOMER1 RGP1 SERTAD4 UBR1 SOS1 TAF1 SLC25A40 THUMPD1 HYCC2 NIPAL2 UBL3 STK26 ZBTB39 ZNF432 ANKRD12 SLC25A46 BRD3 SEMA3C ROR1 GABPA EEA1 ADAT1
Column: 41467_2021_24470_MOESM7_ESM.xlsx-C3-Unnamed_2
Caption: Data 4

Genes (107): ARID2 MED13L WDFY3 LRP6 PCNX4 SETD2 TACC1 RSPRY1 FAM171B ATP11B ZSWIM6 TBC1D32 PNPLA8 GSTCD DCAF1 KIF13A THOC2 TEAD1 AHCTF1 KIF20B PDE5A MLLT10 TRAPPC8 PAG1 CLINT1 ZMYND11 TET1 ANKRD26 GNA13 ZNF37A SRPK2 HIPK1 STK4 ADAM17 PIK3C2A WDR44 ACER2 EFR3A CLIP1 SEC23A BLTP1 ZNF791 DNAJC6 DENND4A CERT1 ZNF292 MAGI1 ZSCAN23 BTAF1 GPR75 ZNF808 RAPGEF5 CCDC126 NRIP1 ZNF765 STRN TMTC2 ASPH UFL1 ZMYM4 ZBTB10 USP33 GTF3C4 HERC1 DDX3X RIC1 BCOR C2CD5 DHX36 RC3H2 MED14 ZNF614 CCNT2 SKIL MOB1A FAM91A1 SREK1 TBC1D4 ANKRD50 MACF1 PDE3A RB1CC1 LPGAT1 TAB3 CHML ZNF708 TAOK1 LCORL MDN1 NOMO2 SON STXBP4 BTBD7 DCUN1D1 EPM2AIP1 TRIM56 MBD5 ZNF689 TBC1D5 LRRCC1 ZBTB41 PBRM1 KICS2 RNPC3 ITSN2 ACBD5 RHOBTB3
Column: 41467_2021_24470_MOESM7_ESM.xlsx-C3-Unnamed_3
Caption: Data 4

Genes (103): DMXL1 YTHDF3 LRCH3 ZMYM2 MAN1A1 BACH1 PHF6 SOS2 TAF2 ZNF660 RB1 ARID1B LRBA TBCEL THAP5 HERC3 PRRG1 DPY19L4 DOP1A ERCC4 HDX PLSCR4 KANSL1L ASH1L PEAK1 TXNDC16 EAF1 USP34 CEP192 PRKAA1 OTUD6B RUFY2 SIRT1 RNF169 MTMR1 NUDT21 SECISBP2L KITLG TRPM7 ANKRD36 SLC2A13 TBC1D23 BOD1L1 NFIC MAP3K2 NNT PHF20L1 STT3B ITGA2 CEP135 VCPIP1 PTPN11 MON2 FAM161A SLC25A32 ZNF347 FAM13B CHAMP1 CCNI SNTB2 TSHZ1 PKN2 ZCCHC2 WDR47 QSER1 PCDHGA11 ERCC5 LYSMD3 RAI1 G3BP1 ZNF827 SPEN USP36 BTBD8 MAP3K1 WDFY1 ZBTB33 NR2C2 RIF1 CAPN7 UTP14C NF1 FAM76B TTC21B DOCK9 RC3H1 XPOT AFF1 ARFGEF2 GPRIN3 FBXO30 ZNF107 SP3 STRN3 CDK17 TMEM38B FAM217B HELZ LMBR1 TMTC3 SOCS4 SAMD4B RPS6KA5
Column: 41467_2021_24470_MOESM7_ESM.xlsx-C3-Unnamed_4
Caption: Data 4

Genes (103): ANKRD11 PDS5A RSF1 PPP4R3B WDR36 MMS22L USP53 RGL4 SMC4 KLHL2 DDI2 ZNF322 GANC JAK2 EXTL2 KLF12 ARHGAP42 ARB2A NEU3 HACD2 UTRN RICTOR EIF2AK2 CFAP418 RANBP2 CPLANE1 KAT6B TNFRSF10A ARID4B MORC3 SPATA13 ZDHHC20 LCOR RPS6KA3 HERC2 CCDC39 KCTD3 CRAMP1 RFX7 HSPA13 ZDHHC21 OTUD4 MBNL2 RAB3GAP2 RO60 ANKRD17 GPLD1 SLC35F5 ZBTB35 HEATR1 TSPYL4 PDZD8 DOCK5 DNAJB14 UHMK1 PROX1 ZC3H13 HECTD4 ZHX1 SRSF11 XPO4 ZNF570 CSRNP3 CHD1 TMEM123 CEMIP2 GULP1 SRSF10 MOB1B KANSL1 AEBP2 NUFIP2 NEMP1 GCNT7 NFAT5 ARSK RCHY1 AFF4 YPEL2 SMARCA2 ENTPD7 PIK3CB XPR1 CPNE3 ADD3 MIS18BP1 RSRC1 LRP12 MKLN1 SMC5 EBLN2 NCKAP1 EFCAB13 ATP2A2 BICRAL FSD1L MFN1 RALGAPA1 PHF2 KMT2A ARL15 PTER CLASP2
Column: 41467_2021_24470_MOESM7_ESM.xlsx-C3-Unnamed_5
Caption: Data 4

Genes (108): SHPRH ATR DIS3 B4GALT6 ATF7IP UBA2 SCAF11 RAB33B ANKIB1 CLOCK USP49 EPS15 IPMK TMEM184C VCL STAG2 TRIM23 RAPGEF2 PDE3B TASOR2 CDC73 TGFBRAP1 C2CD3 ZNF484 ZNF284 NEMF MINDY2 PDS5B XYLT1 CMTR2 CCSER1 USP6NL ZBTB11 ARK2N ZBTB38 SLC16A7 PUM1 CYLD BLTP3A NPAT GOLM2 TMED7 FGD6 MRTFB KLHL20 HIPK2 TENT4B ABCB10 FNDC3B SETX ELF1 BMPR1A EPS8 UVRAG NCOA2 LIN52 AP1AR DENND2C DNAJC10 RBM26 ZNF471 ARHGAP5 LPP RECQL TNKS NEK4 POU2F1 ZNF518A LIG4 BRD10 PALM2AKAP2 KANK1 LMAN1 ZNF621 SNAPC3 ATXN7 ZNF518B BTBD8 PCDHGC3 BTC HMBOX1 DCP2 CEP350 PTPN12 WASHC2C WDR7 BBX AFDN TAF13 TOGARAM1 CCDC121 RAD54L2 RGS7BP BRWD1 ACAP2 UTP20 CFAP97 DCK KCTD20 CCNJ ETV3 MPP7 PRKD3 PLEKHM3 PRDM2 MFHAS1 GPATCH8 FRMD4B
Column: 41467_2021_24470_MOESM7_ESM.xlsx-C3-Unnamed_6
Caption: Data 4

Genes (108): INTS2 TSPAN12 GMCL1 ATAD2B UBE2W SCAMP1 ESCO1 TSLIG3B CPD ICE1 CCDC186 SLMAP TRIO RAP2A ASXL2 SLC71A1 CFAP126 PRKG1 RNF11 MAPK8 BAZ1A TRIM33 CCNT1 MSH2 PUS7L MED23 UBR3 TMEM106B UEVLD RBM12B UBXN7 TNRC6B ZFYVE16 NIN PJA2 PDLIM5 ZNF736 HECTD1 GCLM FUBP1 TJP1 ERC1 KLHL11 DPY19L3 ATOSA PHACTR2 MBTPS2 RAPH1 RBMXL1 ITPRID2 ZNF510 BICC1 ZNF644 G2E3 PIK3R1 DICER1 KIF1B PSD3 PCDHGA12 PHC3 ARFIP1 BPTF NEDD1 EP300 TANC1 PDPK1 AGL PCMTD2 RNF6 RIMOC1 TMEM65 ZNF221 PLEKHA5 HAUS6 TNRC6A PTAR1 ZSCAN12 USP32 MATR3 ALG11 MYO1B AHR USP1 C2orf69 PUS10 WRN ARL5A BIRC6 KIF2A BARD1 NBPF10 EDEM3 ATE1 KLHL28 ATP13A3 LTN1 SENP7 PCGF5 REST KIAA1958 CHD9 ZNF280D SETBP1 SOCS5 GPATCH11 GAS2L3 AFAP1 TET2
Column: 41467_2021_24470_MOESM7_ESM.xlsx-C3-Unnamed_7
Caption: Data 4

Genes (106): NSD3 PIKFYVE LATS1 ENPP4 SSH1 LRATD2 ATP11C MAB21L3 BRAF CEP97 ELK4 NAB1 NMD3 NIPBL ARMC1 LMLN EIF3A KIAA0825 FNIP2 ACAD11 VPS13B TRIP11 ATAD2 PIGK UBA6 SUCLA2 TBC1D12 ERV3-1 SDE2 LNPK DYRK1A LRIF1 PLAGL1 ZNF567 SMAD1 OXR1 CHD6 RP2 FNIP1 SCAPER TMOD3 CD46 CTTNBP2NL AFG2A MPHOSPH9 FIGNL1 ABCC4 ATXN1L IKZF4 SPRTN USP25 PHIP SF3B1 FCHO2 MOSMO AKAP10 NEK1 LCOR TBC1D14 RCAN3 RPL7L1 JRKL KMT2C PRKAR1A DCBLD2 PCF11 LANCL1 TOPORS ITGB1 SRFBP1 EPC2 ZNF267 RPGRIP1L PPP1R12A FNDC3A STAU2 TTC33 JMJD1C EDEM1 P2RY1 MOSPD2 SLAIN2 KIDINS220 CCDC7 FRS2 GNPDA2 RASA2 ZNF573 N4BP2 ITGB8 MAML2 FKBP14 PXK STK38L KIF21A MEX3C GTF2H3 WWP1 TNKS2 LONP2 FANCM FMNL2 EPG5 RBL1 BMI1 IKZF5
Column: 41467_2021_24470_MOESM7_ESM.xlsx-C3-Unnamed_8
Caption: Data 4

Genes (106): MAP3K5 MAST4 RALGPS2 PIK3CA TMEM245 PPTC7 RASAL2 YAP1 SLF1 MTMR6 MBTD1 FMR1 ZNF117 RBFOX2 TCP11L2 SPIN1 MATCAP2 REV3L CHM RAB18 TUBGCP4 SERINC1 ANAPC1 ANKRD36B ATF2 PRKCE NEK7 GPATCH2L NUP58 APC MYSM1 TMPPE SMG1 FOXO1 IPO7 CASP8AP2 MEX3B COBLL1 FEM1B CGAS HEATR5A SLC4A7 PBX1 DCAF17 PRRC1 MED13 PM20D2 SEC24A ABCE1 MTX3 TSTD2 CDC27 ATP2B1 ESF1 NFATC2 SNX12 DOCK1 KIF5B LNPEP MYO6 ZNF354C ZNF782 NFXL1 GTF2A1 CLCN3 POFUT4 HIVEP1 TRUB1 ZNF81 PCDHGB3 RAPGEF6 NKTR ATP7A SPAG9 GABRR2 NOTCH2 ZNF280C TAF1A SLC12A6 MTR RAP1B BMP2K SINHCAF SGMS1 ATAD5 LACC1 MAN2A1 UBR5 MAP9 IMPA1 ZNF654 ARID4A ZNF354B USF3 GNAQ CSPP1 ZDBF2 TET3 VGLL4 CRIM1 ADNP PMS2 PLEKHA1 ARPP19 RNF19A KLHL7
Column: 41467_2021_24470_MOESM7_ESM.xlsx-C3-Unnamed_9
Caption: Data 4

Genes (175): EIF5A2 AKNA SELL ITGB7 ANXA5 PCDH7 FXYD6 LZTS1 RILPL1 NCF4 GIMAP4 FAXDC2 PIK3AP1 ARID5A SRGAP2B SPACA6 SNX10 ARHGEF6 ELL2 COPZ2 TMEM154 RSPO1 TLR2 RBMS2 PCYT1B ARHGAP4 HYCC1 DAPP1 COL1A2 SNAPC1 LOX COXFA4L2 FRMD6 SLA2 MYO1F COL4A1 NOD2 RAB12 PDE2A SMTN DACT1 HLA-DMB ITGB2 PDGFRA JAK3 SEMA4C TMEM255B CD38 OSBPL3 AKR1B1 LCAT EPHB6 EDNRA AXL FLNC SELP CNNM1 AHNAK2 FILIP1 LPIN1 KPNA5 CAPRIN2 GNA12 ARHGEF26 PLXDC2 DIXDC1 ZC3H6 ITGAM CD226 RFTN2 SNTA1 LRRC49 LATS2 NAV1 KLHL13 CCDC136 COL16A1 ABCC2 CC2D2A KLHL5 MSANTD4 MFNG AMOTL1 NEDD4 SERPINE2 CD3G CASS4 GAS7 CREBRF IDS THSD7A CNTRL LHX6 SLC7A2 CHST2 SH3BP5 FBXO2 ZNF521 TIE1 JADE1 TIMP2 CSGALNACT1 MFAP4 IL6ST PDE1A ANXA1 ZEB2 CALD1 CYP46A1 SCN2B RGL1 GLI3 WTIP RASGRP1 C16orf54 HPSE2 ALCAM PPM1F MYOCD ARHGDIB LYST KLHL4 MAMDC2 GDNF JAK1 NR2F1 HCFC2 THSD1 IL1R1 RASSF2 OLFML2B HLA-DOA RFX5 ZIK1 CRISPLD2 AKAP12 STX1B TRPV4 HDGFL3 CD274 NIPSNAP3B RASGRP2 LIPA ORAI2 IL33 ZNF536 TSPYL5 EBF1 SYT11 ADCY3 KYNU CTSF CIITA ARHGAP45 LTBP2 ZFP36L1 CD2 POGLUT2 LEPR CLEC2B TNS1 PTPRE NIBAN1 ADGRG5 SESN3 PAMR1 ESR2 MPDZ KLRG1 IGDCC4 ATM BRSK2 SLC24A4 FCMR ZNF423
Column: 41467_2021_24470_MOESM7_ESM.xlsx-C4-List_of_genes_in_cluster_4
Caption: Data 4

Genes (182): RBP5 ANTXR1 GBP5 PIP4P2 GPSM1 CCDC8 DCLK1 BTN3A3 CDH19 ARHGAP25 FADS1 ABCA3 LPAR1 CEP68 SGTB CACNA1C DUSP15 CTLA4 CORO1A LCA5 BTN2A2 EFCC1 TCEAL7 ARL4C FRMD4A FXYD5 TCF4 GREB1 PELI3 WASF1 PITPNC1 ACSL4 PDE1C RHOQ FLRT2 IL27RA TGFBR3 TPM2 PHLDA1 MSN ARNT2 BRMS1L SLC39A6 PRNP AAK1 ST3GAL3 LRRC8C ANGPT2 CSF1 MYEF2 FZD1 MDGA1 CALHM2 EDNRB CRTC3 CD27 PALMD ACTA2 TFEC CLASP1 INPP4A FMNL1 SLC45A1 CAV1 HDAC9 CARMIL2 LIX1L SCIMP NPAS3 CDYL2 GIMAP2 CDH2 MTMR9 PARP14 SEC22C TTN LONRF1 RIPOR3 PCDH18 RUNX1T1 PYHIN1 ANKS1B DLG4 AKAP6 DMD GALNT16 ITPRIP SH3PXD2B ADGRG3 FES PLXDC1 PRKAR2B APOL3 PTPRM ARL10 CYTH4 FLT3LG SESTD1 RAB8B ALPK3 NXN COL5A1 TLR5 CPE DNAJC18 GJA1 PSIP1 CD40 ACKR3 ITPKB RGS18 MXRA8 ITK CARD8 CAB39L SAMD8 CDC42SE1 CNTNAP1 GBP1 NOTCH3 ST6GALNAC5 EBF4 IQSEC3 CNTNAP3 GREM1 MFAP2 ZNF385A NTN1 TRAM1 ITGA5 THEMIS LOXL3 PIK3CG RESF1 RNF166 MR1 CD28 HHEX TLR1 ABCA9 MOXD1 TNFSF8 P4HA3 P2RX7 KCNAB2 INMT SMARCD3 TCEA2 RAB34 CDR2L SORCS2 TNFRSF8 PLPP7 LDLRAD4 UBASH3A PTPN7 GPRC5B C5 TWSG1 DZIP1 GGT5 PLCB2 AQP3 HIP1 ITPR2 LIMS1 GJA5 NRSN2 KCTD15 IL34 MTCL3 SDC2 CDC42EP3 PLPPR2 GUCY1A1 SEMA3A DEF6 PDE1B MAP4K1 ANGPT1 GRAMD1B BNIP3
Column: 41467_2021_24470_MOESM7_ESM.xlsx-C4-Unnamed_1
Caption: Data 4

Genes (184): SCN3A ITGA4 PTP4A3 SNX20 RHEBL1 STK17B ECM2 TAGAP CUBN PKD2 RAC2 CD99L2 GPR176 IFIT2 LMCD1 ZNF569 F2RL2 THEMIS2 PRDM8 VCAM1 TM4SF18 SLC23A2 FGFR1 KIAA1755 ADGRL2 TMEM237 SLC4A3 FGFR1OP2 ARHGAP28 ARHGEF15 SOX6 HTRA1 PIK3R5 EMB DIRAS1 MCTP1 NLRC3 MCUB STX2 CD48 RBMS1 SSBP2 HOOK3 FAM20C ASIC1 SLFN11 PHC1 FLT4 RXFP1 SCN4B GPR162 RGS14 PKN1 ZNF532 VNN2 RCAN2 C16orf86 DNAAF9 FSTL1 ERVFRD-1 MEIS2 SLC8A1 NEXN SH3RF3 FGD2 ETNK2 ANGPTL2 CLIC2 ADAMTS12 FGR PPP1R16B CFAP221 SLAIN1 IFITM2 SLC16A6 ZHX2 SHE WNK3 COL3A1 KIFC3 SH2D1A CRHR2 B3GNT9 PTGS1 TSPAN5 TECTA STEAP4 CLSTN3 SETD7 TNRC6C ISYNA1 MYRIP SSPN LUM FSTL3 RPE65 SEMA4D UBE2L6 RIC3 ETV5 CIMAP1B MAP1A SYNPO PECAM1 CAMSAP2 RASGRP4 ANKDD1A CC2D2B KLF9 TOGARAM2 DOCK8 ARHGAP9 WDFY4 VAV1 OBSL1 TRO MTURN LAMA5 MYH10 ARMCX1 CALCRL HGF TDRP RAPGEF3 ISLR TXLNB TCEAL1 FAM20A ICAM2 SMARCA1 RCBTB1 PDE4B CD40LG HABP4 IRAK3 LRRC32 SFMBT2 TMEM170B KCNQ3 RASIP1 BNIP3L CTF1 VAMP5 GPR146 PELI2 ABI2 POU2F2 P3H3 LRFN1 CHN1 SLC41A1 NOVA1 ZNF853 CLEC1A DYNC2H1 CD34 CD84 TLR6 GEM AKT3 MTCL1 WNT2B SLC15A3 SLC1A2 METTL24 ICA1L JAM2 ERICH4 PRR29 EGFL7 ZBTB4 HOXB4 ARHGAP24 ADA2 BHMT2 KLHDC1 PLS3 BASP1 MAP3K20 FBXO10 COL8A2 RAB11FIP2 RAB3IL1 SOX5
Column: 41467_2021_24470_MOESM7_ESM.xlsx-C4-Unnamed_2
Caption: Data 4

Paper: PMC8275683 (part 1 of 5)
